Paper: PMC10319599
Source: Rummagene, which extracts columns of genes from supplementary tables. Genes are given as human symbols even where the study used another organism, and not in the table's order.

Column: OncolRes-31-29563.pdf-5-Pyroptosis-related_genes
Genes (36): AIM2, CASP6, CASP8, CASP9, CHMP3, CHMP4A, CHMP4B, CHMP4C, CHMP6, CHMP7, CYCS, ELANE, GPX4, GSDMA, GSDMB, GSDMC, GSDMD, GSDME, GZMB, HMGB1, IL18, IL1A, IL1B, IL6, IRF1, IRF2, NLRC4, NLRP1, NLRP2, NLRP3, NLRP6, NLRP7, NOD1, NOD2, TP53, TP63
